Paper: PMC11982826
Source: Rummagene, which extracts columns of genes from supplementary tables. Genes are given as human symbols even where the study used another organism, and not in the table's order.

Column: Table1.pdf-0-Gene
Genes (6): GAPDH, GSDMD, HMGB1, IL18, NLRP3, SREBF1
